Paper: PMC9528698 (part 7 of 51)
Source: Rummagene, which extracts columns of genes from supplementary tables. Genes are given as human symbols even where the study used another organism, and not in the table's order.

Column: NIHMS1835045-supplement-Supp_table_11_13.xlsx-control_PKP2-Gene
Genes (267): A4GALT, ABCB9, ABCG1, ACER2, ACTG1, ADAM23, ADGRE5, ADRB1, AKAP9, ALKBH4, AQP4, ARHGAP22, ARHGEF2, ARRB2, ASAP3, ATP2B4, B3GALT2, B4GALNT3, BHLHE40, BHLHE41, BLVRB, BOP1, C2orf68, CA14, CADPS2, CALU, CAMK1D, CASQ1, CBL, CBX3, CBX6, CCDC106, CCDC85A, CCDC9B, CCL2, CD320, CD58, CD63, CHPF, CKAP4, CNN2, CNPPD1, COL13A1, COL15A1, CORO6, CRACR2B, CRAT, CREB3, CREB3L1, CRIP2, CWC25, CXADR, CXorf38, CYB5R3, DAB2IP, DDX39A, DISC1, DMAC2, DNM1, DOP1B, EIF2B4, EML1, ENO1, ENO3, EPOR, ETNPPL, ETS1, ETV6, FAHD1, FAM78A, FBXL15, FER1L6, FLOT1, FLT3, FPGT-TNNI3K, G0S2, G6PC3, GATA4, GEM, GGT7, GIPR, GLA, GPD1, GRIP1, GRIP2, GSS, HAND2, HES1, HMG20B, HOOK2, HRH2, HS3ST1, HSPB7, IDH2, IFITM2, IFRD2, IGFBP7, IMP4, INHA, INPP5J, ISG15, ISOC1, ITGA3, ITPKB, JUNB, KCNE1, KCNMA1, KCTD10, KEAP1, KIFC3, LAMA5, LASP1, LDHA, LITAF, LMNA, LMO1, LONRF3, LOXL1, LPCAT4, LRP1, LRP4, LSM4, LSMEM2, MAGIX, MAN1C1, MAP3K11, MAP3K8, MAPKAPK3, MCRS1, MCTP2, MEIS1, MET, MID1IP1, MMP15, MPPED2, MTA1, MUS81, MYADM, MYL6, MYL9, MYO1E, MYO1H, MYOCD, NDUFB9, NES, NKX2-5, NMRK2, NR2F2, NRSN2, OPTN, ORMDL2, PAQR5, PARP1, PDE1C, PDE4A, PDE4B, PDGFRB, PDIA5, PDPN, PFKFB3, PFKM, PGM1, PHLDB3, PIAS3, PIP4K2C, PIPOX, PITPNC1, PITPNM2, PLA2G2A, PLCG2, PLP2, PLPP7, PPARGC1B, PPM1H, PPP1R12B, PPP1R13L, PPP1R16A, PPP1R1C, PRKACA, PROB1, PTGIS, PTMA, PTMS, PTPA, PYGM, RAB26, RAB29, RAB3A, RAB9B, RARG, RASGRP2, RASSF3, RELB, RGMA, RGS3, RHBDD3, RHBDF2, RILPL2, RNF122, RNF125, RNF5, ROBO1, RPLP2, RPS6KA3, RSU1, RUSC1, S100A16, S1PR3, SBK1, SCART1, SEC61A1, SEC61B, SELENOM, SELENOS, SERTAD1, SERTAD3, SF3A2, SGCB, SHARPIN, SHISA4, SIGIRR, SKIDA1, SLC12A7, SLC1A2, SLC25A25, SLC27A6, SLC33A2, SLC44A3, SLC8B1, SMTNL2, SMYD1, SNRPD2, SNU13, SPAG7, SPHKAP, SREBF1, STAG3, STK40, STX4, SUMF2, SURF6, SYP, TAS1R1, TBX20, TCF24, TCF4, TEAD2, TEX2, TIMP1, TM4SF1, TMEM38A, TMEM51, TMEM63B, TMEM65, TPM2, TRPC4, TTYH2, TUBA4A, URM1, USP39, VASP, VPS35, YWHAZ, ZFP36L2, ZNF250, ZNF449, ZYX

Column: NIHMS1835045-supplement-Supp_table_11_13.xlsx-control_PVneg-Gene
Genes (14): ABCB9, ADAMTS15, CA14, CCL2, COL6A1, CWC25, DMAC2, FBLIM1, IDH2, IFNLR1, IGFBP7, MYL6, PFKM, TPM2

Column: NIHMS1835045-supplement-Supp_table_11_13.xlsx-control_RBM20-Gene
Genes (136): ACMSD, ADH1B, ALCAM, ALG1L2, ALPK1, ANKRD18A, AQP4, ART1, B4GALT6, BCL11A, BMP7, C2orf68, C3, CA14, CCDC157, CCDC190, CCL2, CDH18, CEP85L, CFAP92, CFTR, CHL1, CNPPD1, CNTN2, COL15A1, COMMD6, CPS1, CTNNA2, DDX39A, DGKB, DMAC2, DNASE1L1, EMC3, ENO4, ETS1, EVA1A, FAR2, FBN3, FBXO17, FER1L6, FRMD4A, FYB1, G0S2, GALNTL6, GAREM1, GMEB1, GNAI3, GPC5, GPC6, GRXCR2, HIGD1B, HS3ST1, HSPA12A, IDH2, IFNLR1, ISG20L2, ITGA3, KCNMA1, KCTD8, KRTAP10-4, LRP1, LRRTM4, MAL2, MANEA, MARCHF11, MCTP2, MEI4, METTL5, MGST1, MID1IP1, MTUS2, MYH13, MYO1D, NAALAD2, NAXE, NCF2, NEK8, NETO2, NFE2L3, NGF, NIPAL1, NKAPL, NOMO2, NTRK3, OPCML, PAWR, PCDHB15, PDE4A, PDGFRB, PHACTR3, PIN4, POLD1, POLM, POU6F1, PPP1R1C, PROB1, PROSER2, RABGGTA, RACGAP1, RALYL, RGMA, RMI1, ROBO1, RSU1, SCN8A, SEMA3C, SERPINE1, SHARPIN, SKAP1, SLC35B2, SLC35F1, SLIT2, SMAGP, SMIM35, SMYD1, SPMIP11, SPTBN2, STEAP2, STPG2, STUM, STXBP6, TBX20, TLL1, TLL2, TMC5, TMEM220, TRPC4, TSPEAR, TUSC3, USP26, XRCC4, ZBTB43, ZFP82, ZNF284, ZNF565, ZNF804A

Column: NIHMS1835045-supplement-Supp_table_11_13.xlsx-control_TTN-Gene
Genes (557): A2M, ABCA10, ABCA6, ABCA7, ABCB1, ABRA, ACADVL, ACER2, ACTB, ACTG1, ACVR1C, ADAM12, ADAMTS1, ADAMTS20, ADGRE5, ADH1B, ADIRF, ADRB1, ADRM1, AFAP1, AK9, AKAP9, AKR1B1, ALKBH6, ALS2CL, ANAPC2, ANXA1, APOBEC2, APOD, APOE, ARAF, ARF5, ARHGEF28, ARHGEF3, ARRB2, ASAP3, ASB10, ASIC3, ATAD3A, ATP13A1, ATP2C2, ATP5ME, ATP6V1C2, B2M, B3GAT2, B4GALNT2, BANK1, BAX, BCAM, BCKDK, BCL11A, BCL6, BHLHE40, BLVRB, BMP7, BSG, C1R, C20orf96, C2orf68, C3, C7, CA14, CACNB2, CALM3, CAMK4, CATSPERB, CBX6, CC2D1A, CCDC106, CCDC124, CCDC13, CCDC179, CCDC9B, CCL2, CD63, CDH26, CDH4, CDH8, CDHR2, CDON, CELF4, CELF5, CENPT, CEP85L, CES2, CFAP100, CFAP92, CFD, CFL1, CFTR, CHDH, CHL1, CHPF, CIAO2B, CISD3, CKM, CLEC2D, CLIC1, CLIC2, CLNK, CNN1, CNTLN, CNTNAP3, CNTNAP5, COCH, COL15A1, COL4A4, COL6A1, COL6A2, COL6A3, CORO6, COXFA4L2, CPNE4, CPS1, CPTP, CREB3, CREB3L1, CRIP2, CSMD1, CUBN, CWC25, CXADR, CXCL12, CYBA, CYC1, DAPK1, DAZAP2, DDX39A, DGKB, DGKI, DHPS, DHRS1, DIRAS1, DNAH11, DNAH3, DNAJB1, DNASE1L1, DPP6, DRAP1, DSCAM, DUSP1, DUSP2, EDA, EDF1, EDNRB, EEF2K, EFHC2, EIF5A, ELF3, EML1, EMP3, ENKUR, ENO3, ENO4, EOLA2, EPHA6, EPHB2, EPHX1, ETNPPL, ETS2, EVA1A, EXD1, EXPH5, FABP3, FABP4, FAM219B, FAM43A, FAM81A, FANCI, FBLN5, FBXO44, FBXW8, FER1L6, FLOT1, FLT3, FMNL2, FN1, FOS, FSHR, FTL, G0S2, GABRR1, GALK1, GALNT13, GALNTL6, GAS2, GBX1, GEM, GFUS, GGT1, GGT5, GIMAP8, GLA, GMEB1, GML, GNG11, GPD2, GPX3, GRIA1, GRIK1, GRIN2D, GRK5, GRXCR2, GSS, H1-0, H2BC21, H2BC5, H4C5, HCFC1R1, HDAC10, HECW1, HIGD1B, HMG20B, HRH1, HRH2, HSDL1, HSPA1B, HSPB1, HSPB7, HTRA3, IDH2, IDH3B, IDO1, IFI27, IFITM2, IFITM3, IFRD2, IFT25, IGFBP4, IGSF8, IL17RB, IL17RD, IL1RAPL2, IMP4, INPP5J, ISG15, ISOC1, ITGA3, ITGA8, ITPKB, JUNB, KANK3, KAT5, KAZN, KCNE1, KCNE4, KCNH3, KCNH5, KIFC2, KLF6, KLHDC8B, KNG1, KRTAP10-4, LAMA5, LDHA, LINGO2, LITAF, LMNA, LMTK3, LOC102724023, LOXL2, LPCAT4, LRCH4, LRP1, LRRC14B, LRRC66, LRRTM4, LSAMP, MAGIX, MAN1C1, MANEA, MAP2K1, MAP2K6, MAP3K14, MAP3K8, MAPKAPK3, MARCHF11, MBOAT7, MCTP2, MED22, MEI4, MEIS1, MGP, MGST1, MID1IP1, MIEN1, MLXIPL, MME, MMP15, MRC2, MRPL14, MRPL28, MRPL55, MS4A13, MS4A5, MSRB1, MTA1, MTCH1, MTSS2, MVB12A, MVP, MYL3, MYL6, MYO1E, NAA11, NALF1, NBPF1, NDRG2, NDUFB9, NEIL1, NELFE, NETO2, NEXMIF, NFE2L3, NFKB2, NHERF2, NIPAL1, NIPSNAP3B, NKAIN2, NKX2-5, NOMO2, NR4A1, NR4A3, NRSN2, NTM, NUDT4, OPCML, ORMDL2, OSGIN1, P3H4, P4HB, PAQR5, PCDHB15, PCOLCE, PDE4A, PDGFRB, PDPN, PECAM1, PES1, PFDN5, PFKM, PFN1, PGAM2, PGM2L1, PHEX, PHPT1, PIAS3, PIDD1, PITPNC1, PITPNM2, PKM, PKNOX2, PLA2G2A, PLAC8L1, PLAC9, PLCH1, PLN, PLP2, PLTP, PLXNC1, PMP22, PNRC1, POLD2, POLR2I, POLR2J, POR, POU6F1, PPARGC1B, PPP1CA, PPP1R16A, PPP1R1A, PPP1R1C, PPP1R3C, PRR11, PSMA7, PSMC3, PSME1, PSME2, PSTPIP2, PTCH2, PTGIS, PTMA, PTMS, PYGM, PYGO1, QPRT, QRFPR, RAB26, RAB9B, RABAC1, RABGGTA, RASGRP2, RASSF3, RBFOX1, RBM47, REEP2, RERG, RGL2, RHOT2, RNF122, RNF167, RNF187, ROBO1, RP1, RPL13A, RPL21, RPL23A, RPL27, RPL27A, RPL34, RPL36, RPLP2, RPS14, RPS15A, RPS17, RPS18, RPS20, RPS25, RPS27, RPS29, RSU1, RTL8C, RUNX1, RUSC1, RUVBL1, S100A10, S100A11, S100A16, S100A4, S1PR3, SAMD10, SAMSN1, SATB2, SBK1, SCART1, SCN1A, SCRN2, SEC14L5, SEC61A1, SEC61B, SEL1L3, SELENBP1, SELENOK, SELENOM, SELENOS, SEMA3A, SEMA4C, SEMA5A, SEPTIN14, SERF2, SERPINB8, SERPINE1, SERPINF1, SERPING1, SGCB, SH3BGRL3, SHCBP1, SIGIRR, SLC12A7, SLC1A2, SLC24A3, SLC25A39, SLC25A43, SLC25A6, SLC29A1, SLC2A4, SLC33A2, SLC35B2, SLC35E4, SLC35F1, SLC36A2, SLC4A2, SLC8B1, SLFNL1, SLIT2, SMPD1, SMTNL2, SMYD1, SNRPD2, SPAG16, SPC24, SPDYE2, SPDYE5, SPHKAP, SPOCK3, SRGN, SRRM3, SSR4, ST8SIA1, STAT3, STEAP2, STEAP3, STEAP4, STPG2, STX10, STX4, STXBP6, SUMO3, SYNM, TAC4, TAS1R1, TBX20, TCEA3, TCEAL1, TCEAL9, TEAD2, TENM4, TESC, TFAP2E, TIMP1, TLL1, TLL2, TM4SF1, TMA7, TMED1, TMED9, TMEM147, TMEM163, TMEM258, TMEM51, TMEM63B, TMEM65, TMSB10, TMSB4X, TMTC2, TMUB1, TNNI3K, TNNT2, TOB1, TOGARAM2, TOM1, TPM2, TPTE2, TRABD, TRAPPC1, TRERF1, TRIM47, TRIQK, TRMT112, TRPC4, TSBP1, TSHZ2, TTYH2, UBASH3B, ULK3, UQCR11, UQCRB, UROD, USP26, VPS35, WASF1, WFDC10B, YWHAZ, ZFAND2B, ZFP36L2, ZNF260, ZNF804B

Column: NIHMS1835045-supplement-Supp_table_53.xlsx-Sheet1-NC1_0_gene_symbol
Caption: of cardiac NCs was limited by rarity of this cell type (Figs. 5A, S33, **Table S53**)
Genes (86): ACTA1, ACTC1, ACTN2, ADPRHL1, ADRA1A, ALPK2, ALPK3, ANK3, ANKRD1, ASB15, ASB18, C14orf180, CACNB2, CADPS, CASQ2, CCDC141, CD36, CHRM2, CKM, CKMT2, CSRP3, CTNNA3, CYP2J2, DES, DPF3, ENTREP1, FBXO40, FGF12, FHL2, FOXO1, FYB2, GPAT3, HACD1, HSPB3, HSPB7, KLHL31, LDB3, LMOD2, MB, MLIP, MTUS2, MYBPC3, MYH7, MYH7B, MYL2, MYLK3, MYO18B, MYOCD, MYOM1, MYOM2, MYOM3, MYOZ2, MYPN, NEBL, NRAP, NRXN3, PDE4DIP, PIP5K1B, PLN, POPDC2, PPARGC1A, PPP1R1C, RAMP1, RBM20, RBM24, RYR2, SGCG, SLC1A3, SLC25A4, SLC2A4, SLC8A1, SMYD1, SORBS1, SORBS2, TCAP, TECRL, TENM2, TNNI3, TNNT2, TPM1, TRDN, TRIM54, TRIM55, TTN, TXLNB, XIRP2

Column: NIHMS1835045-supplement-Supp_table_53.xlsx-Sheet1-NC1_1_gene_symbol
Caption: of cardiac NCs was limited by rarity of this cell type (Figs. 5A, S33, **Table S53**)
Genes (93): ABCD3, ADK, AGAP1, ALDH1A1, ANK2, ANK3, ANKRD33B, AP1S2, APCDD1, ARHGAP15, ARHGAP24, ASAP2, ASTN2, BACH2, BCL2, CAB39L, CADM2, CDH19, CHL1, CHST9, CLIC4, CTDSPL, CYP27C1, DAAM2, DGKG, DLC1, DNAJC6, DST, EHBP1, ELMO1, EPB41L2, FAM135B, FIGN, FNDC3B, FOXO1, FRMD4A, GINS3, GPM6B, GRIA1, HS3ST2, IL1RAPL2, IQGAP2, KCTD1, KIAA1217, KIRREL3, KLHL29, LPAR1, LPP, MAP4, MYO1E, NCAM1, NCAM2, NEGR1, NFATC2, NIBAN1, NKAIN3, NLGN4X, NRXN1, NRXN3, NTM, OGFRL1, PAPPA, PDZD2, PLCB1, PLCE1, PLEKHG1, PLSCR4, PRKCA, PTPRJ, QKI, RALGPS2, RALYL, RASSF4, RBMS1, RETREG1, SCN7A, SH3RF3, SHISA9, SIPA1L1, SLC22A23, SLC35F1, STARD13, TEAD1, TENM3, TGFBR2, TMEM132B, TMEM71, TRABD2B, WSB1, XKR4, ZNF536, ZNF652, ZSWIM6

Column: NIHMS1835045-supplement-Supp_table_53.xlsx-Sheet1-NC1_2_gene_symbol
Caption: of cardiac NCs was limited by rarity of this cell type (Figs. 5A, S33, **Table S53**)
Genes (95): ADAM23, ADGRB3, AJAP1, ALK, ARHGEF6, ATP2B4, AUTS2, C1orf21, CADM1, CDH19, CNTN4, COBL, COL12A1, CRIM1, DENND5B, DGKB, DISC1, DLC1, DOCK1, DOCK8, ENOX1, FNDC3A, FRAS1, GAB1, GAS7, GINS3, GPC6, GRID2, GRIK2, HMCN1, HS3ST3A1, HS3ST4, HS6ST3, HSPA12A, IGFBP5, IL1RAPL2, INSC, ITGA1, ITGA2, KCNK1, KCNMA1, KIAA1217, KIF26B, KIRREL3, LRRC1, LRRC4C, LRRC7, LSAMP, MACROD2, MAML3, MAP2, MEF2C, MKLN1, MMP17, NAALADL2, NAV2, NKAIN3, NLGN1, NRCAM, PACSIN2, PALMD, PDE8A, PIP4K2A, PLA2G4A, PLEKHG1, PLPP1, PPFIBP1, PRICKLE2, PRIMA1, PRKCA, PRKCE, PTK2, PTPRG, PTPRJ, PTPRZ1, RARB, RBMS3, RBPMS, SAMD12, SAMHD1, SEMA3C, SH3PXD2A, SHROOM4, SLC35F1, SLC5A7, SOX6, ST3GAL6, STK32A, SUSD4, SVIL, UTRN, WDR64, XYLT1, ZEB1, ZEB2

Column: NIHMS1835045-supplement-Supp_table_53.xlsx-Sheet1-NC1_3_gene_symbol
Caption: of cardiac NCs was limited by rarity of this cell type (Figs. 5A, S33, **Table S53**)
Genes (93): ABCA8, ADGRB3, AGAP1, AKAP12, AKAP9, ALCAM, ALK, ANK2, ANK3, ARAP2, ARHGEF26, BPTF, BTG1, C10orf90, CADM1, CADM2, CDH19, CLASP2, CLMN, COBL, COL18A1, COL21A1, COL8A1, CTNNA1, CTNND2, DIP2B, DIP2C, DLC1, DOCK5, DST, EPB41L2, FIGN, FRMD5, GAB1, GALR1, GPR155, GRIK2, HMCN1, IGSF11, IQGAP2, ITGB8, KCNMB4, KIRREL3, LGR4, LPAR1, LRP1B, LRRC1, MAGI2, MAML2, MAP4K5, MERTK, NGF, NRXN3, OSBPL10, P3H2, PALMD, PDE10A, PDE3B, PDE4D, PDE7B, PDZRN3, PKD2, PLCB1, PLPP1, PLXDC2, PMEPA1, PPP2R2B, PRKCA, PRUNE2, PTPN13, PTPRZ1, QKI, RALGPS2, RELN, ROR1, SEMA3C, SH3BP5, SIK3, SLC44A1, SMYD3, SORBS1, SORCS1, SORCS2, SOX6, ST6GALNAC5, SYNE2, TENM3, UTRN, WIPF1, XKR4, ZEB2, ZNF638, ZNRF2

Column: NIHMS1835045-supplement-Supp_table_53.xlsx-Sheet1-NC2_gene_symbol
Caption: of cardiac NCs was limited by rarity of this cell type (Figs. 5A, S33, **Table S53**)
Genes (92): ABCA10, ABCA6, ABCA8, ABCA9, ABI3BP, ACSM1, ACSM3, ADAMTSL3, ADGRD1, AFF3, ARHGAP10, ARHGAP21, ARL15, BICC1, BNC2, C7, CARMIL1, CBLB, CCDC80, CFD, CFH, COL1A2, COL4A1, COL4A3, COL4A4, COL6A1, COL6A2, COL6A3, COLEC12, CST3, DCLK1, DCN, DIAPH2, EBF1, EBF2, ECHDC2, EGFR, EPHA3, FBLN5, FBN1, FBXL7, FMO2, FOXP2, GRK5, GSN, IGFBP7, ITM2B, KCNT2, LAMA2, LAMB1, LAMC1, LHFPL6, LTBP1, MAMDC2, MAPK10, MECOM, MEIS2, MFAP5, MGP, MGST1, MTUS1, NID1, NNMT, PCSK6, PDGFD, PID1, PLA2G5, PLAGL1, PREX2, PRKG1, PRR16, RHOBTB3, ROBO1, RORA, SASH1, SLC9A9, SNED1, SOBP, SOX5, SPARCL1, SPOCK1, SVEP1, SYNPO2, TBX20, TFPI, TGFBR3, THUMPD1, TSHZ2, UNC5C, VIM, VIT, ZFPM2

Column: NIHMS1835045-supplement-Supp_table_53.xlsx-Sheet1-NC3_gene_symbol
Caption: of cardiac NCs was limited by rarity of this cell type (Figs. 5A, S33, **Table S53**)
Genes (98): ABLIM3, ADGRF5, ADGRL4, AFDN, ANO2, APBB2, ARHGAP26, ARHGAP29, ASAP1, BTNL9, CADPS2, CAV1, CCDC85A, CD36, CMTM8, CNTNAP3B, CYYR1, DOCK4, DOCK9, EGFL7, ELK3, EMCN, ENG, EPAS1, EPHA4, ERBIN, ERG, EXOC6B, F8, FLI1, FLT1, FOXN3, FRYL, GALNT18, GFOD1, HECW2, HLA-B, HLA-E, ID1, ID3, ITGA6, ITPR2, KALRN, KANK3, KLF2, KLHL5, LDB2, LDLRAD4, LNX1, MAGI1, MCF2L, MECOM, MEF2C, MGLL, NAV2, NCALD, NCOA3, NHERF2, NRP1, PEAK1, PECAM1, PITPNC1, PLXDC2, PPFIBP1, PPP1R16B, PPP2R2B, PREX2, PRKCH, PTPRB, PTPRK, PTPRM, RAPGEF1, RASAL2, RASGRF2, RFTN1, RIN2, RUNX2, SASH1, SEC14L1, SESN3, SH2D3C, SHANK3, SNTB1, ST6GALNAC3, ST8SIA6, SYNE1, SYNE2, TACC1, TCF4, TEK, TMTC1, TMTC2, TPO, TRIM9, UTRN, VMP1, VWF, ZBTB46

Column: NIHMS1835045-supplement-Supp_table_53.xlsx-Sheet1-NC4_gene_symbol
Caption: of cardiac NCs was limited by rarity of this cell type (Figs. 5A, S33, **Table S53**)
Genes (93): ABLIM1, ACTN2, AKAP6, ANKRD1, ARHGAP26, ATP2A2, BCO2, CACNA1C, CACNB2, CCDC141, CCSER1, CD36, CDH13, CDIN1, CHRM2, CKMT2, CMYA5, CPEB4, CTNNA3, DGLUCY, DMD, DPF3, DPY19L2, EFNA5, ERBB4, ESRRG, FGF12, FHIT, FHL2, FHOD3, FILIP1, GALNT17, HACD1, HOMER1, INPP4B, LDB3, LRRTM3, MAGI1, MAST4, MEIS2, MITF, MLIP, MTUS2, MYBPC3, MYH7, MYH7B, MYLK3, MYO18B, MYOM1, MYOM2, MYOM3, MYOZ2, MYPN, NEBL, NEXN, NRAP, OBSCN, PACRG, PALLD, PAM, PCDH7, PDE3A, PDE7A, PDLIM5, PIP5K1B, PKP2, PLCL1, PLCL2, PLCXD3, PPP1R12B, PPP1R13B, PRKG1, PXDNL, RBM20, RCAN2, RYR2, SGCD, SGCG, SLC1A3, SLC8A1, SORBS2, SRL, SVIL, TACC2, TBC1D4, TECRL, TENM2, THSD4, TNNI3, TNNT2, TPM1, TRDN, TTN

Column: NIHMS1835045-supplement-Supp_table_53.xlsx-Sheet1-NC5_gene_symbol
Caption: of cardiac NCs was limited by rarity of this cell type (Figs. 5A, S33, **Table S53**)
Genes (93): ADAMTS8, ADD3, ADGRB3, ADGRL3, AFAP1L2, AOPEP, ARHGAP15, ARHGEF26, BMPR1B, CADM2, CELF2, CERS6, CHL1, CNTN1, CNTN4, COL28A1, CTNNA3, CTNNAL1, CUBN, DIP2B, DLGAP1, DMD, DOK6, DST, EHBP1, EPHA5, ERBB3, FMNL2, FRMD5, GALNT17, GAS2L3, GRIK2, GRIK3, HIBCH, HSPA12A, HSPG2, IL1RAPL1, IL34, ITGA6, ITGB8, JAKMIP2, LGI4, LMTK1, LRRTM4, MARCHF1, MBNL2, MEGF9, MGAT4C, NAALADL2, NCAM2, NKAIN2, NKAIN3, NRG3, NRXN1, NRXN3, NTNG1, PARD3, PARD3B, PCDH9, PDE4D, PDZD2, PLLP, POLR2F, PPP1R9A, PPP2R2B, PRIMA1, QKI, RDX, RELN, SAMD5, SEMA3B, SHC4, SLIT2, SORBS1, SORCS1, SOX5, SPTBN1, ST6GALNAC2, ST6GALNAC5, STOX2, SYT10, TAFA5, TANC1, TANC2, TEAD1, TENM3, THSD7A, TMEM132B, TRIO, TRPM3, TSPAN5, TTC28, UST

Column: NIHMS1835045-supplement-Supp_table_51_5.xlsx-PKP2_control-Gene
Genes (6): CD69, CELF2, FMN1, LINGO1, TXNIP, ZFP36L2

Column: NIHMS1835045-supplement-Supp_table_51_5.xlsx-RBM20_control-Gene
Genes (9): CD69, CXCR4, HBB, HLA-B, PIGC, RGS1, RIMS2, TXNIP, ZFP36L2

Column: NIHMS1835045-supplement-Supp_table_20_9.xlsx-LMNA_control-Gene
Genes (778): ABAT, ABCC5, ABCC9, ABI3BP, ABLIM1, ABLIM3, ACSF2, ACSL1, ADAM23, ADCY2, ADD3, ADGRD1, ADGRG7, ADRA1B, AFAP1L2, AFDN, AFF2, AFF3, AGMO, AIDA, AJAP1, AK5, AKAP11, AKAP13, AKT3, ANKRD29, ANKRD36C, ANKRD6, ANKS1A, ANP32A, ANXA3, ANXA5, APBB2, ARHGAP10, ARHGAP18, ARHGAP21, ARHGAP22, ARHGAP26, ARHGAP33, ARHGEF26, ARHGEF28, ARHGEF7, ARID4A, ARL15, ARMC2, ARRDC2, ASAP1, ASAP2, ATF7IP, ATG2B, ATL1, ATOSA, ATP10A, ATP10D, ATP9A, AUH, B3GALNT2, BABAM2, BACH2, BBS2, BCKDHB, BCL2, BCL2L11, BCL7A, BEND7, BICC1, BLTP1, BMP5, BNIP3L, BOC, BRD8, BTBD8, BTBD9, BTRC, C1orf21, C2CD5, C5, C9orf153, CACHD1, CACNA1C, CALCB, CARMIL1, CASS4, CAT, CBLN1, CBX7, CCDC102B, CCDC171, CCDC28A, CCDC30, CCDC68, CCDC7, CCDC88A, CCDC92, CCDC93, CCND3, CCNG2, CCSAP, CD200, CDC42BPA, CDH13, CDYL2, CELF2, CEP112, CEP120, CEP126, CEP290, CEP95, CERS6, CFH, CHD6, CHST7, CILK1, CLASP1, CLEC2D, CLIC6, CLMN, CLMP, CMKLR1, CMYA5, CNBD1, CNKSR2, CNKSR3, CNTRL, COL21A1, COL22A1, COL24A1, COL4A1, COL4A2, COL4A3, COL4A4, COL4A5, COL8A1, COLGALT2, COMP, CORIN, CP, CPEB2, CPEB3, CPED1, CPXM2, CRACD, CRADD, CREBRF, CRIM1, CRISPLD1, CRPPA, CRYBG3, CSAD, CSGALNACT2, CSRNP3, CTDSPL, CTTNBP2, CUL4B, CXCL13, CYLD, CYP19A1, DAAM2, DAPK1, DCAF6, DCDC2C, DDAH1, DDX17, DDX60, DENND1A, DENND5B, DERA, DGKH, DICER1, DIP2C, DMTF1, DNAJC6, DOCK1, DOCK10, DOCK11, DOCK5, DOCK9, DPYSL3, DROSHA, DST, DUOXA1, DUSP19, DYNC1I1, DYNC2LI1, DZIP1, DZIP3, EBF2, ECHDC2, EEF2K, EEIG2, EFCAB6, EFHD1, EFR3A, EGFR, EIF4E3, ELAPOR2, ELF1, EMILIN3, ENC1, ENOX2, ENPP1, EPB41L1, EPC2, EPHA3, ERAP2, ERRFI1, ESR1, ESYT2, EYA2, EZH1, FAM111A, FAM117B, FAM13A, FAT4, FAXDC2, FBLN5, FBXL20, FBXL4, FBXO32, FBXO8, FBXW4, FCHO2, FGD4, FGD5, FGF14, FGFR1OP2, FGGY, FHIT, FIGN, FKBP5, FLI1, FMNL2, FMNL3, FMOD, FMR1, FNBP1, FNDC1, FNIP2, FOSB, FOXN3, FOXO3, FOXP1, FREM1, FRZB, FSD1L, FSTL1, FUT8, GAB1, GABPA, GALC, GALNT18, GALNT7, GAMT, GANC, GAREM1, GATA6, GDF6, GEMIN8, GEN1, GFOD1, GHR, GLCCI1, GLDN, GLI3, GLIS1, GLIS3, GLT8D2, GNAI1, GNB5, GNRH1, GOLGA6L10, GOLGB1, GPBAR1, GPCPD1, GPLD1, GPR137B, GPR39, GPRASP1, GPRC5B, GPT2, GRB10, GREB1, GSDME, GTF2A1, GULP1, HACE1, HBA1, HBA2, HBB, HBP1, HEG1, HERC3, HEY1, HHIP, HIP1R, HLF, HLTF, HMGCLL1, HP1BP3, HPS3, HS6ST2, HSD17B11, HSD17B4, HTR2A, HTR4, ICA1L, IDS, IGF1R, IL16, IMMP1L, IMMP2L, IMPA1, INPP4A, INPP5A, INTS3, IQGAP2, IRAK3, IRS1, IRS2, ITGA1, ITGA2, ITGA8, ITGB8, ITPK1, IVNS1ABP, JAK1, JAK2, JCAD, JMY, KALRN, KANK1, KAT2B, KAT6B, KATNAL1, KBTBD12, KCNIP1, KCNMA1, KCNMB4, KCNQ3, KCNT2, KCTD1, KCTD18, KCTD3, KCTD8, KDM3A, KIDINS220, KIF13B, KIF5C, KLC1, KLF12, KLF15, KLF7, KLHL24, KLHL29, KLHL3, LAMA2, LAMA3, LAMB1, LCAT, LDB1, LDLRAD4, LEF1, LEPR, LGR5, LHFPL6, LIMS2, LIN7A, LMF1, LMLN, LMO3, LMO7, LONRF1, LONRF2, LPXN, LRCH1, LRIG3, LRRC34, LRRC37B, LRRK2, LTBP2, LTBP3, LYPLAL1, MAFK, MAMDC2, MAP1B, MAP2, MAP2K4, MAP2K5, MAP3K3, MAP3K4, MAP3K6, MAP6, MAPK1, MAPK8, MAPT, MARCHF8, MARVELD1, MASP1, MBNL1, MBNL2, MBOAT2, MBTPS1, MDFIC, MED13L, MEF2A, MEGF6, MEIS2, MEOX2, METTL24, METTL25, MGMT, MIS18BP1, MITF, MLLT3, MME, MOB3B, MPDZ, MPPED2, MRNIP, MRPS31, MSANTD2, MSH4, MTMR12, MTSS1, MTURN, MTUS1, MTX2, MUSK, MXI1, MYEF2, MYO1D, MYO9A, N4BP2L1, NAALADL2, NAB1, NALF1, NAP1L1, NBEA, NBPF11, NBPF12, NCAM1, NCKAP5, NCKIPSD, NCOA2, NECTIN3, NEDD4, NEK11, NFASC, NHS, NHSL1, NIBAN1, NIN, NIPBL, NKAIN3, NOX4, NPAS3, NPFFR2, NPIPB5, NPPB, NRCAM, NREP, NRG1, NRK, NRXN3, NTM, OGA, OGFRL1, OSBPL6, OSBPL8, OSBPL9, OTUD7A, PACRG, PACRGL, PAM, PAPLN, PAPPA, PAPSS1, PARD3, PARD3B, PARP6, PBX3, PC, PCDH9, PCGF5, PCM1, PCMTD2, PCNX2, PCOLCE2, PCSK6, PDCD4, PDGFA, PDGFD, PDK3, PDP1, PDS5A, PDXK, PDZD2, PDZRN3, PELI2, PER1, PHC1, PHF21B, PHIP, PHKA1, PI16, PIK3C3, PIK3CA, PIK3IP1, PIK3R1, PINK1, PIP4K2A, PIWIL4, PLAGL1, PLCB4, PLCE1, PLEKHA1, PLEKHA2, PLEKHH2, PLSCR4, PLXDC2, PLXNA2, PNPLA7, POC1B, PODN, PODNL1, PODXL2, POLA1, PON2, POSTN, PPM1B, PPP6R3, PRCD, PRDM11, PRELID2, PREX2, PRICKLE2, PRIMPOL, PRKAG3, PRKAR1B, PRKCE, PRKCH, PRKD3, PRKX, PRMT7, PRR16, PRR5, PRRG4, PRTG, PSPH, PTPDC1, PTPN13, PTPN21, PTPN3, PTPN9, PTPRG, PTPRT, PWWP3B, QPCT, QSER1, QTMAN, RAB11FIP3, RAB40B, RAB8B, RABEP1, RAD21, RAD51B, RAI2, RALGAPA2, RANBP17, RANBP3L, RAPGEF2, RAPGEF5, RARB, RASA2, RBMS1, RBMS3, RBPMS, REPS1, REPS2, RGCC, RGL1, RGL2, RGS11, RGS7BP, RHOBTB3, RIMKLB, RIMS1, RMND5A, RNF115, RNF130, RNF144A, RNF150, RNF217, ROR1, RORA, RUFY3, RXRA, RYR3, SAMD9L, SCUBE2, SECISBP2L, SENP7, SEPTIN11, SERPINB9, SERTAD2, SESN1, SESN3, SETD3, SETDB2, SEZ6L, SFRP4, SGIP1, SH3BGRL, SH3GLB2, SH3RF3, SHC2, SHROOM3, SIN3B, SIPA1L1, SLAIN2, SLC15A2, SLC1A3, SLC22A15, SLC25A28, SLC25A40, SLC25A45, SLC35D1, SLC39A10, SLC41A2, SLC44A1, SLC44A5, SLC46A3, SLC4A8, SLCO3A1, SLK, SLX4IP, SMAD4, SMAD7, SMAD9, SMARCAL1, SMC6, SMCO4, SMOC2, SNCAIP, SNX30, SOCS2, SORBS1, SORL1, SORT1, SOS2, SPATA18, SPATA6, SPATA9, SPECC1, SPEF2, SPIN1, SPINK13, SPOPL, SPRED1, SPRED2, SSX2IP, ST8SIA4, STIM1, STK17B, STK39, SULF1, SULT1C4, SUSD4, SYNE1, SYNPO2, SYT17, SYTL4, TAFA5, TAPT1, TARS3, TBC1D32, TBCK, TBX15, TCP11L2, TDRD10, TDRD3, TET2, TFDP2, TGFB2, THBS4, THSD4, TIPARP, TLE4, TM7SF3, TMEM132C, TMEM144, TMEM260, TMEM50B, TMPRSS11D, TNFRSF25, TNS3, TOP2B, TOP6BL, TOR1AIP1, TP53INP1, TPD52L1, TPP2, TRIM22, TRIM23, TRIO, TRMT1L, TSC22D2, TSC22D3, TSHZ1, TSHZ2, TSNARE1, TTC21A, TTC39B, TTC39C, TTC7B, TTC8, TXNIP, TXNRD3, UACA, UBN2, UBR5, UNKL, USP24, USP40, USP53, USP54, UST, UTRN, VAV3, WASF2, WASF3, WASHC3, WDR48, WNK2, WWC2, XG, XPO1, YPEL1, YTHDC1, ZBTB16, ZBTB20, ZC3H12B, ZCCHC2, ZDHHC21, ZEB1, ZFAND5, ZFHX3, ZFHX4, ZFP30, ZMAT1, ZNF117, ZNF229, ZNF235, ZNF263, ZNF280D, ZNF365, ZNF382, ZNF385D, ZNF407, ZNF438, ZNF462, ZNF516, ZNF532, ZNF540, ZNF577, ZNF608, ZNF610, ZNF618, ZNF667, ZNF704, ZNF718, ZNF727, ZNF780B, ZNF782, ZNF793, ZNF827, ZNF844, ZRANB1

Column: NIHMS1835045-supplement-Supp_table_20_9.xlsx-PKP2_control-Gene
Genes (656): A2M, AASS, ABCA5, ABCC9, ABLIM1, ABLIM3, ACACB, ACADSB, ACSF2, ACSL1, ADAMTS5, ADCY2, ADD3, ADGRD1, ADGRL2, ADIPOR2, ADRA1B, AFAP1L2, AFF1, AFF3, AGMO, AGO4, AGTR1, AHCTF1, AJAP1, AKAP10, AKAP13, AKT3, ALDH3A2, ALDH6A1, ALDH7A1, AMY2B, ANK3, ANKRD28, ANTXR2, ANXA3, APBB3, ARHGAP10, ARHGAP12, ARHGAP21, ARHGAP24, ARHGAP26, ARHGAP42, ARHGEF26, ARHGEF28, ARHGEF7, ARID1B, ARL15, ARMC2, ARRDC2, ASAP1, ASAP2, ASCC1, ATG10, ATL2, ATOSA, ATP10A, ATP10D, ATP9A, AUH, BABAM2, BACH2, BBS9, BCAS3, BCKDHB, BCL2, BCL2L11, BCL7A, BICC1, BICRAL, BMP4, BNIP3, BNIP3L, BPHL, BTBD8, BTBD9, BTG2, BTRC, C1orf21, C2CD5, C5, CALCOCO2, CARF, CARMIL1, CAT, CCDC171, CCDC191, CCDC28A, CCDC30, CCDC68, CCL4, CCND3, CCNDBP1, CCNG2, CCSAP, CD99, CDC14A, CDH13, CDHR3, CDK15, CELF2, CENPC, CEP350, CERS6, CFH, CFLAR, CHPT1, CHST7, CILK1, CIRSR, CLASP1, CLASP2, CLEC2D, CLMN, CMC1, CNBD1, CNKSR2, CNNM2, CNOT6L, CNTRL, COL4A1, COL4A2, COLEC12, CORIN, CP, CPEB1, CPED1, CRACD, CRADD, CREBL2, CREBRF, CRIM1, CSGALNACT1, CSRNP3, CTDSPL, CTTNBP2, CYBRD1, CYLD, CYP27A1, CYP3A5, CYP4B1, DAAM2, DAPK1, DCAF6, DCDC2C, DDIT4, DDX60, DENND1A, DENND4C, DENND5B, DENND6A, DHX40, DMTF1, DNER, DOCK11, DOCK5, DOCK9, DPYD, DROSHA, DUSP19, DYNC1I1, EBF1, ECHDC2, EEF2K, EFHD1, EGFR, EGLN3, ELAPOR2, ELF1, ELP1, ELP2, EMILIN3, ENOX2, EPS15, ERRFI1, ESYT2, ETV1, EVA1C, EZH1, FAM111A, FAM117B, FAM13A, FAXDC2, FBXL20, FBXL3, FBXO32, FBXO42, FBXW4, FCHO2, FCHSD2, FGD4, FGFR1OP2, FHIP1B, FHIT, FIGN, FITM1, FKBP5, FLVCR2, FMNL2, FNIP2, FOXN3, FOXO1, FOXO3, FREM1, FRZB, GAB1, GABPA, GALC, GALNT18, GATA6, GDF10, GHR, GLCCI1, GLIS3, GLUL, GNAI1, GNB5, GNG11, GNRH1, GPR137B, GPRASP1, GPRC5B, GRB10, GREB1, GTF2A1, GULP1, HACE1, HBA2, HBB, HBP1, HECA, HEMK2, HERC1, HERC3, HERPUD2, HEY1, HHIP, HIBADH, HLF, HMGCLL1, HMGN5, HPS3, HS3ST1, HS6ST2, HSD17B11, HSD17B4, HTR4, ICA1L, IDS, IFT74, IGF1R, IGF2R, IL16, IMMP2L, IMPA1, INPP4A, INPP5A, INSR, INTS6, INTU, IP6K2, IPO11, IQGAP2, IRAK3, IRS1, IRS2, ITGA1, ITGA8, ITGB8, JADE1, JAK1, JCAD, JMY, KALRN, KANK1, KANSL1, KAT2B, KAT6B, KCNA2, KCNQ3, KCNT2, KCTD3, KCTD9, KDM3A, KIAA0825, KIDINS220, KIF13A, KIF13B, KIF5C, KITLG, KLF12, KLF15, KLF6, KLF9, KLHL24, KLHL29, KLHL33, LAMA2, LAMA3, LAMB1, LANCL1, LCAT, LEPR, LHFPL6, LIFR, LIMD1, LIN7A, LMBRD1, LMLN, LONRF2, LPAR1, LRBA, LRMDA, LRRC19, LRRC37B, LRRK2, LVRN, LYPLAL1, MAB21L1, MAFB, MAGI2, MAMDC2, MAN1A1, MAP1B, MAP2, MAP2K5, MAP2K6, MAP3K20, MAP3K3, MAPK8, MARCHF8, MASP1, MBNL1, MBNL2, MBNL3, MBTD1, MBTPS1, MED13L, MEIS2, MEOX2, MFAP5, MGMT, MITF, MKLN1, MLLT3, MME, MMUT, MOB3B, MRNIP, MTMR12, MTSS1, MTURN, MTUS1, MUSK, MXD4, MXI1, MYO9A, N4BP2L1, NAALADL2, NALF1, NAP1L1, NBEA, NCKAP5, NCKIPSD, NCOA2, NEGR1, NFATC2, NFIA, NFKBIZ, NHSL1, NIBAN1, NIPBL, NLRP1, NNMT, NPAS3, NRXN3, NT5C2, OGA, OGFRL1, OGT, OPHN1, OSBPL1A, OSBPL8, OSBPL9, OTUD7A, PAIP2, PAM, PAN3, PAPLN, PARD3B, PC, PCGF5, PCM1, PCMTD1, PCMTD2, PCSK6, PDCD4, PDE3B, PDGFD, PDK3, PDK4, PDLIM1, PDS5A, PDZD2, PDZRN4, PELI2, PER1, PGR, PHACTR1, PHF21B, PHIP, PHLDA1, PHLPP1, PIAS1, PID1, PIK3C3, PIK3CA, PIK3IP1, PIK3R1, PIP4K2A, PITPNM2, PIWIL4, PLEKHA1, PLEKHA2, PLEKHM3, PLSCR4, PLXNA2, PNPLA7, POC1B, PODN, POGZ, PPM1B, PPP1R21, PPP2R1B, PPP6R3, PRCD, PRELID2, PREPL, PREX2, PRICKLE2, PRIMPOL, PRKAG2, PRKAR2B, PRKN, PRKX, PRPS1, PRR16, PSMA1, PTBP2, PTEN, PTGR3, PTPN13, PTPN9, PTPRG, PWWP3B, PXDNL, RAB8B, RAD21, RADIL, RAI2, RALGPS2, RAMP2, RANBP3L, RAP1A, RAPGEF2, RAPGEF4, RAPGEF5, RARB, RASA2, RASSF4, RB1CC1, RBM45, RBMS1, RBMS3, RBPMS, RDH10, REPS1, RERE, RFTN2, RGCC, RGL1, RGS11, RGS7BP, RHOBTB3, RIMKLB, RMND5A, RND3, RNF115, RNF130, RNF144A, RNF146, RNF217, RNLS, ROR1, RORA, RPS6KA5, RSRP1, RTL3, SAMHD1, SCN7A, SCP2, SDCBP, SDK1, SECISBP2L, SERINC3, SESN1, SESN3, SESTD1, SETDB2, SEZ6L, SGMS1, SH3BGRL, SH3RF3, SHISA3, SHROOM3, SLC10A6, SLC12A6, SLC15A2, SLC22A15, SLC25A12, SLC25A18, SLC25A27, SLC25A45, SLC35E3, SLC44A1, SLC67A1, SLC7A8, SLC9A7, SLITRK4, SLX4IP, SMCHD1, SMIM14, SNCAIP, SOCS2, SORBS1, SORCS1, SORT1, SOS1, SOS2, SOX13, SOX5, SPATA18, SPATA6, SPATA9, SPECC1, SPEF2, SPINK13, SPOPL, SPPL3, SPRED2, SPTBN1, SS18, SSBP2, SSH2, SSX2IP, STIM1, STK17B, STK38, STK39, STOM, STX7, STXBP6, SUB1, SULF1, SULT1C4, SUSD4, SYNPO2, SYT17, SYTL4, TACC1, TAPT1, TASOR, TBCK, TCP11L2, TCTN2, TENM1, TESPA1, TFDP2, TGFB2, THSD4, TIPARP, TLN2, TLR5, TM7SF3, TMEM123, TMEM132C, TMEM144, TMEM185A, TMEM204, TMEM50B, TMEM71, TMPRSS11A, TMT1A, TNRC6B, TOR1AIP1, TP53INP1, TPCN1, TPD52L1, TPK1, TRIM22, TRIO, TRMT1L, TSC22D3, TSHR, TXNIP, TXNRD3, UACA, UBALD2, UBE3B, UBN2, UBR2, UBXN2A, ULK2, USP24, USP53, USP54, UST, UTRN, VIT, VPS41, WARS2, WASF2, WASF3, WDFY2, WDR19, WDR48, WEE1, XG, XPO1, YAF2, YPEL1, YPEL2, YPEL3, ZBTB16, ZBTB20, ZC2HC1A, ZC3H12B, ZC3H6, ZFAND5, ZFHX3, ZMAT1, ZNF14, ZNF233, ZNF235, ZNF263, ZNF280D, ZNF33A, ZNF385D, ZNF438, ZNF471, ZNF518A, ZNF540, ZNF577, ZNF615, ZNF726, ZNF844
